Gene lists read by software from the paper's tables and supplementary files (Rummagene). Names were converted to human gene symbols, whatever the organism studied; row order is not kept.

Genes (6): ACACA, CORO1A, CYP51A1, GCK, SIVA1, CYP7A1
Column: Table1.XLSX-Sheet1-Gene
Caption: Click here for additional data file

Paper: PMC9019508
